Gene lists read by software from the paper's tables and supplementary files (Rummagene). Names were converted to human gene symbols, whatever the organism studied; row order is not kept.

Genes (72): RAD50, NBN, FANCA, FH, BCOR, CSF1R, DAXX, IKZF1, CCND1, B2M, EP300, POLE, KMT2A, FGFR1, BRAF, RAD21, MLH1, FGFR2, CUX1, ATR, ATM, CTNNB1, SMC1A, DNMT3A, BRCA1, NOTCH1, NF1, MSH6, APC, ASXL1, ERCC3, CHEK1, DDX41, PIK3CB, POT1, STAT5B, TP53, TSC1, ARID2, FBXW7, HNF1A, CDK12, RB1, CTCF, ARID1A, EPHA3, NFE2L2, PBRM1, NOTCH2, GRIN2A, BLM, MRE11, EZH2, MSH2, BRCA2, AXL, FAT3, KRAS, ATRX, U2AF1, MET, SETD2, DDX3X, STAG2, SMC3, PTEN, PTCH1, PPP2R1A, TERT, PIK3CA, PIK3R1, BCORL1
Column: mmc1.xlsx-Sheet1-Gene

Paper: PMC12426760
